Paper: PMC9213698
Gene lists read by software from the paper's tables and supplementary files (Rummagene). Names were converted to human gene symbols, whatever the organism studied; row order is not kept.

Column: mmc2.xlsx-Sheet1-gene_id; mmc2.xlsx-Sheet1-gene_name
Caption: Multimedia component 2
Genes (1907): TPH2 APC2 NTMT1 TXN NCS1 SEMA6B RAPGEF3 MLYCD ABRAXAS1 SAT1 DTNBP1 CRAT NANS EPHA4 LOX ADGRA3 WARS1 TBC1D15 PDIA4 KIF20A BSCL2 IRF1 ZBTB33 JUP GFPT1 NUP210 POLR1E SCARB2 RETSAT CACNA1G ABCC5 HPSE ARAP3 E2F1 TTC7A TTLL1 NFKBIZ SUV39H2 SH3RF1 KRT40 DERA SLU7 PLA2R1 IFNAR2 DSG2 HECTD3 MOGS CHAC1 ASB11 PRIM2 GADD45G CENPK KCMF1 EGLN3 EDN1 TRDMT1 STAG2 PSMB10 FBXO21 STK3 DOCK1 GTF2A1 CPM MCM3 ASB7 VRK1 NDRG1 SSH3 GGPS1 ST6GAL1 QPRT SLC1A5 TRIM66 SLC30A1 TJP1 SIKE1 ALG9 WDTC1 PKD2 MAST3 USP33 IKZF2 LIN9 GPX2 ACACA IMMP2L EPS8 STT3B DBF4 APH1B CD101 POU2F1 MBTPS2 FAT1 TGM1 SPR TIMM10B SMARCAD1 TLR3 JPH2 SIPA1L3 ARF4 RPS6KA3 GEMIN6 RRM1 HDAC10 RND1 FZD3 TUT7 POLL SEC62 LAMA5 HYAL1 EHHADH NTRK1 ERP44 NLRP3 CNNM2 SCN1B EEA1 SYNE2 TRAPPC3 ARPC4 MAP3K8 AURKB CENPL CEP128 BMP2 KIF14 NFKBIA PTK2 NUP205 DYNLL2 AGO3 WDR35 RHBDL2 AAR2 SGO1 ID1 RCC1 SOCS3 SNX15 SMAD9 DNAJC10 TTBK2 PRICKLE1 ARID2 GALNT1 HM13 IVNS1ABP SYT11 CTNNA1 MEX3D ACOT7 RRM2 TONSL EARS2 NCAPG2 FAF2 CHKA NGF PADI6 RXYLT1 KDM1B FOXO1 SGMS2 RAD51 CANX ST3GAL1 SYTL1 AKT3 SLC35B1 GJB2 POLI RACGAP1 PDE6D BBS7 IKBKE BMPR2 TP53INP1 SPHK1 RHOBTB1 GRK6 VRK3 SERPINB5 SKP2 PASK IMPDH1 RPS6KL1 COL18A1 LIPT2 MAP1A CORO6 CCSAP NCAPG DNA2 BACE1 ARL6IP5 MIS18A TNC AP1S1 LMBRD1 DNAAF2 NCALD FBXO5 PTPN14 WWTR1 PEX19 YME1L1 GATM TMBIM6 SCAMP1 OVOL1 EPC2 PHF19 MSN UHRF1 NBN SMG1 OSR1 LMNA CEP55 LIF RGL3 NHERF1 ACKR3 GNA11 MCM5 ARRB2 BRPF3 E2F7 CHL1 BIRC5 MCM10 MSL2 SHROOM4 TIAM1 E2F2 SLBP PTGFRN FLRT3 SMPD1 NOP53 ABR LAMB1 HERC3 ALOX12 CREBRF HELLS SEMA6A TUBB4B CAMKK2 SLC6A9 PARP10 P4HA1 ENPP5 NFKBIE BPGM TCF7L1 SLC50A1 CBX2 HACL2 KLHL15 CASP6 SYNC LOXL2 PTGER4 CKAP2 NUS1 EFNA4 RAB39B RHOB POLR3G MUC1 ENDOD1 TKT TRIB1 PLPP3 RMI2 FGF13 PARP1 NCAPH PRKCD PLA2G15 LYAR NT5C2 PDGFB RAB30 SEC22A CRLS1 HASPIN PDIA6 MVB12B ARRB1 LIMK1 HIVEP2 AACS SLC26A7 GUCY2C ARHGDIG ATP5MF APLN TSKU TSPAN2 TBC1D2 LTBP4 PANX2 SDK2 FGD6 POLR2F HMGCS1 MANBA PPP1R13B GPNMB RAB11FIP3 TMEM63B TRAM1 RHBDD1 DRC4 RB1 SCARB1 IQCB1 CCN2 MDH1 PPIP5K2 CCNB2 CHMP4B TARBP1 MYO16 B4GAT1 PELO STARD3 EDN2 ARHGAP24 LMNB2 APOBEC1 HGSNAT LIPH YBX2 GAA PALLD MCM4 PPP2R5B SIAE SNRPD2 PMP22 WDHD1 PLCG2 DCLRE1B ARHGEF10 SPC24 ACHE MTERF2 URI1 SDHAF2 PTK6 MIB2 NCSTN RIPK2 CENPO GJB6 GEMIN7 ETV4 DIAPH3 SLC16A1 ZKSCAN2 LRP5 EDEM3 PRKACB MB LONP1 ACVR2A AGA BCR ARL4A CD47 NR2F6 CLCN3 ANKRD13B NDUFAF4 TRIM15 PIGS KLF10 TINF2 ANXA13 TTK SLC43A2 HMGB2 EXD2 ACLY MEF2A TMEM33 CDC20 LPAR6 BLM PSMC3IP SLC25A24 CD79A SMAD7 RAP1GAP2 GNS FEN1 ANO1 THOC2 OTULIN ZNF557 PGAP1 AMD1 ERAP2 NRIP1 CDCA8 RAB20 KCTD7 CORO1B ST6GALNAC4 PDE4DIP RECQL4 GOLGB1 KCNQ1 KIF11 IARS1 RNF180 EGR1 NPNT RPS6KB2 FGF1 NSUN2 EML1 HDAC11 AUP1 OGA FZD8 ATP2B4 COASY EPB41L4B KRT80 SERPINE1 TARS3 PIK3C3 PRSS12 TARS1 AAAS NSD2 RORA PTAR1 ABCC3 CLIC3 HSPA6 SRF ZDHHC17 MAFB IFT27 DSG1 UCHL1 TXNRD1 CGN CUL2 PPP4R3B SGSH SLC38A2 RAB3A GNAI2 SACK1D GLUL ING2 HSPA9 DLAT PLA2G4A RFC2 BRAF MAP9 KANSL1 HERC6 ACOX3 FGD4 THBS1 DMTF1 SNX13 KIFC3 TOMM7 CDC45 HYCC1 ALG11 TNFSF9 FLOT2 RCAN3 BTBD6 OPA1 STON2 CHAF1A NAMPT RFT1 LGALS1 TNFRSF6B ASH1L GINS2 ORC5 ABCB9 SP6 LAMC2 CCNA2 VAMP7 RAN SOS2 ITGB8 WIPF1 POLR2B TGM2 SSR2 DLX3 SRP72 SRPRB MCM8 E2F3 MC3R NDST1 CACNB4 LSM4 RAD1 EXO1 ACAT2 SDCCAG8 SEMA3A DHCR24 ATG14 PROM1 AQP5 CAT POLD4 MYCN FYN NET1 CDC25A SSR1 ARAP2 ATP1B1 PHF8 SEC11C RTTN PLXNB3 EMX2 ZNF326 SIK3 CUBN STMN1 MYSM1 BTD BRIP1 TCF7 STK17A PSMD3 RGS10 NCAPH2 HAVCR2 HACL1 RCSD1 SEC23A ZBTB5 RAB38 GPD1L USP16 TMED5 ALDH2 CSGALNACT2 SP4 ESCO1 NACC1 CREB1 SLC6A14 EPCAM SIGIRR ATG9B SLC1A3 ESPL1 KRT18 JAG2 ADGRG2 ERLEC1 XPC CEP63 CREBBP BCO2 TUBB2A IGSF8 DNAJC3 MRGPRF ZNF354C PJA1 MAGT1 ELK3 ZDHHC21 CEP78 SUPT3H MUC15 NUF2 TYMS SLCO4A1 CRABP2 FABP3 UBE2T CXCL8 FUCA2 TPCN2 PLA2G4E ETFB PDIA3 ALCAM PRKCG PLAU RCAN1 CAPN2 TEAD2 GOLPH3L NDUFB1 AUNIP RAB34 ITM2C POLE UBE4A POLH PAFAH1B3 MAN2B1 TECPR1 HECTD1 BCL3 PIM1 ARID4B FASTKD2 PPP1R14A CARF IKZF5 FMR1 NKX3-1 BRCA1 ATP6V0E2 CEP85L ABCB11 COL6A2 ALDH3B1 ROCK2 KIF15 SPTBN1 SLC3A2 MYBL2 KIF18A NOL12 SLC25A23 GPCPD1 KCNJ15 MET USP5 UBA6 SGK1 INHBA ZNF614 ACP2 RPN1 PDGFA CD164 INTS12 CEP290 ECHDC1 MAP3K7 NOTCH1 LMNB1 IL1RAP INO80C CLDN23 MYLK3 GGT6 JAG1 GSS PPP2R2B TPX2 IL6 INPP5E CES2 PSMD1 PAPSS2 TUBB6 ATP6V1B1 CDH11 SMAD5 TRMT10B MTMR12 TMED2 TCHH CCNE2 HOXB9 POLR2M LYNX1 CDC25B ATP9B HAT1 SUV39H1 NSRP1 ABTB2 CALR RASL11A ACSS2 VPS16 THBS2 AIMP1 NEK6 CEP164 KIF7 ARHGAP30 TM9SF2 TNFAIP3 OGT AFAP1 EPB41L2 NOTCH4 PBK RABGAP1L HSPA5 UCHL3 TMEM63A TYW5 FPGS TNFSF13B PHGDH SLC3A1 RARB KIF3C MEIS3 DNAJB11 TMPRSS2 ITGAE PSEN2 SLC35B3 TMED10 ZCCHC7 PUS3 COLGALT1 GAS6 POLR2E SSB CPAP GNA15 PLIN2 RNASEH2C IL20RA GSN ANKRD1 BDH1 BDNF PEG3 SERGEF PRKDC DSN1 CHEK2 NR1D2 TRMT10A CSRP1 RNF26 CERK SLC41A2 SELENOS TBC1D1 POP1 PIK3CA KDELR2 SCYL3 XIAP BBS5 COG6 ACADS IL20RB ATP5MC3 MMAB BCAT2 PLOD3 DOCK8 MKI67 MTMR4 CCNB1 NFE2L3 CENPB DNAJA1 SERPINE2 XRCC2 ZNF23 SLC12A6 COL15A1 GINS3 WDR4 NUP160 IDH2 ALG12 PLTP ITM2B RRAS KCNC3 BUB1B VLDLR ERCC6L ALDH1A3 PGRMC2 VEGFA KLHL5 BORCS6 E2F4 ZNF667 SLC26A4 IL1R2 INHBB DDX11 MAP7D1 U2SURP GJB3 CSNK1G1 XDH SLC25A12 DUSP6 CIITA GCC2 INPP5F SYCE2 CENPF NECTIN4 UPK1B CD274 ITCH PPIL1 SLC25A21 TAX1BP1 UGGT1 FABP5 LHX8 OFD1 MANF RASSF3 SP1 ZNF177 STIM2 TNFAIP1 GNE MLLT3 CHD1 GPR85 BARD1 TRAIP GALNT8 FXR1 SIL1 KCNJ3 GPSM1 DENND3 LMTK3 UNG KDM3A CFL2 ERP29 ARHGAP12 GMNN MRPL3 NUDT9 CBX4 NEIL3 LRFN4 MARF1 TYRO3 FMO4 DDOST LRPPRC TIMELESS GALNT13 KDM8 TGIF1 SLC16A2 RBL1 CSF1 GPR161 ZSCAN16 BNIPL LARP6 MAP3K1 SPAG4 SPIRE2 ABLIM3 BTG1 MAP4K4 ACKR4 IFT46 DDX6 WNK1 FRK ETV6 RFX2 IL17D TMED1 MMD TNRC6C KLHL36 ADGRF1 DGKI MYD88 AARS1 ASF1B DNM3 SFRP1 HS3ST1 ASPH EDEM1 PRKCE TRIM16 HSD17B4 CDK1 NSMAF SKIL TRMT13 ATF6 PPIH SEMA3G SLC20A2 PLPP5 SLC39A6 FSCN1 ARL2 HOMER1 CCL20 DDAH1 MYO1G NDUFB3 FNIP1 SLC12A4 HRH1 CLCC1 MARCO RAD50 EIF6 MANEA CCND1 NCAPD3 MTIF2 FANCM HECTD4 BUB1 GNG2 DUSP14 TMEM102 SLC7A5 ZBTB11 UBB LGMN THY1 AGPAT2 RBM26 CYTH1 BCL2 GDPGP1 MAP7D3 SHMT1 CORO2A CDK2 CLIP4 VSNL1 LIG1 ARFGAP3 NFATC3 LTN1 NQO2 NIT1 CKAP2L F8 U2AF1L4 BGN TOMM34 ARHGAP19 PEX16 DTYMK FTL ZNF570 CENPN GGCT RBM27 SH3GLB2 SOX6 KAT6B CLCN5 SEL1L SLC25A13 P4HB ANK1 PCYOX1L HIVEP3 XRN1 CDKN2D EXOSC4 POLK KLHL28 FUS OSCAR TMX3 NTAQ1 ANTXR2 ABCC4 SLCO5A1 CEBPA UBR2 UNC5B TP53I3 FBXO45 PMM2 GLO1 PPP1R15A TOPBP1 JMJD1C TEKT2 DMAC2L EFR3B IGSF3 CD38 SLC7A11 CALCRL PLXNB1 SIK1 MID1 PLS3 LMTK2 BCL11A DDB2 DLGAP5 RET COPA PKP2 TBC1D2B ZNF114 WDR44 SPRY4 IMPA2 DHX40 APIP ZSCAN21 FKBPL SLC38A6 TMOD1 IFT74 KLHL24 SLC26A11 RNF135 NDUFA2 EBF3 DBP RUNX1T1 IKBKB CACYBP RICTOR GTSE1 SBK1 EZH2 ST3GAL6 SLC1A4 COG7 TAF1D PHIP DHX34 USP34 MX1 OGDH CFTR ACTB REV3L STEAP4 EGFR RGS3 CC2D2A GHITM MPV17L BRD2 CLDN1 SORT1 RDM1 HDGF HIF1A SLC30A7 RLIM ZC3H12A ATF3 ATP6V1F CACNA2D1 HMGN5 PLCG1 SGPL1 OIP5 YWHAG PLK1 GDF15 LSS EFNA5 MALT1 INCENP LTBP2 TSHZ2 BORA FZD7 CDK14 TAOK1 TBC1D10A GRK4 SCNN1A PDXK RNF128 FKBP11 CLK1 DERL3 AKAP1 CBR4 RBBP7 ENTPD6 CWC22 TOP2A S100A8 HACD1 TTC8 CLDN8 SLC43A1 RFC3 RAB25 ANKLE1 BHLHE40 CEP72 MERTK CHST15 DPP3 IFT172 NAALADL2 RHOV GEN1 SLC31A1 ERF KBTBD11 PRKRA CENPP VPS8 NFXL1 MMP9 AGRN SYTL5 TK1 HELB RECK ROBO3 TACC3 HERPUD1 KAT2B TUBA1C KIF2C MAD2L1 ICOSLG KLC3 SPOCK2 KCNC4 TOPORS POLR3C KNTC1 IRS1 RAB19 PDE3B CMBL ADGRG6 POMK ALMS1 GPAT4 PTPA NOC4L RPA3 PLEKHA8 MYBL1 RHCG SMURF2 SCMH1 NELFB PAXIP1 FBXO30 PSD4 MIF PCM1 SLC17A9 PANX1 GRIA3 RASSF7 IGF2R PLCB3 F3 ZNF34 FOXN2 ACOT6 DDIT3 PPP1R12A THRB ANKRD12 CLDN4 CTSL EIF2S3 CDKN1A FZD1 CORO1A PKP1 TRMT6 CDCA2 AURKA TWIST2 RTEL1 CAPN5 SH3KBP1 KTN1 RPA2 CKS2 ITPKB IGFBP3 HAX1 CRKL SLC33A1 WNK2 EYA4 KLF6 LEF1 BOK POLD3 ADAMTS1 ZNF181 CHST3 EWSR1 TRIM36 TXNDC5 DONSON TPM4 HSPD1 DCP2 DDX51 GUCY1B1 SWAP70 ITGAV DNMT1 ANO8 ITPKA PIK3C2B PPEF1 SULT2B1 ANKFY1 GPR160 WDR19 ATF5 ELOVL6 RIF1 MELTF KLHL8 SLC8A2 ARHGAP29 CCDC15 PYCR1 VAV2 BDP1 NR4A3 SDK1 TNF BLOC1S2 FKBP1A NFATC4 FDPS CTNNB1 DHX15 CD44 ERO1B HK2 NDUFA1 IFT81 FOXN1 CCNF SHC3 AP1S3 HNRNPLL EIF3D CLCA2 PFKP CCNE1 MRPL51 ZNF214 LRFN3 DNAJB9 PSEN1 PRPF38B PKIA PPP1R16A SLC12A8 DNAJC1 LIMK2 B4GALT2 SFN COL4A4 DNAJC9 TDP1 CDC23 TPCN1 CSF2 TST IL18 CGAS AREG MRPL9 BBS4 MARCKSL1 ATP6V0A2 SPG7 KCTD5 CHEK1 CTNND1 FNBP1 HSPB1 UBE2F PTTG1 ASAH1 SPTLC1 CLOCK ZNF311 TNKS DNAI7 NRP2 SPATA7 PTPN22 HOXB8 FOXM1 TUBG1 DLG2 DTL TMEM132D PISD PDXP SETX RNPC3 BHLHA15 CUL9 SPC25 PER3 CDC6 PIK3AP1 PIK3C2A RAPGEF6 RPAP2 STAT4 MASTL SETD1B KRT78 CKS1B HACD2 MGAT5B CENPT SETD6 CNDP2 CIRBP MEIS2 SESN2 ADAT1 NSL1 FANCD2 UBR3 PLEKHG5 ZMAT3 PAK4 PLA2G12A KLC2 SYNPO MICAL3 WASHC4 BCAR1 TUT4 GCNT3 PMS1 RIPK3 MARVELD3 CD59 CDKN2C POLR1B MED12 THOP1 SGCB PDE6A WDR36 LY6D CUL5 SLC4A7 ETS2 ZWINT ANXA6 HDAC1 ATP8B1 BMP2K TNK2 VASP KCTD10 ELOVL5 KIF22 PDSS1 IDH3A IL36RN ENTPD2 STIL BATF3 HABP4 SMAP1 POLA2 PTBP2 ATP7A TRIP13 PSAT1 DSG3 LMAN1 SLC38A1 MAP3K13 CD19 NUCB2 KAT8 ESD BAG5 SOX15 EXOSC2 TMSB4X MCFD2 CASK SLC2A10 TRIM2 MVP ANGPTL4 GPR39 SASS6 YIF1A AR DNAJC12 BTBD8 ARHGAP25 LRRC4 ARHGEF6 PRKCSH ARHGDIB SVIL ECI2 SETDB2 RNF122 GRIK1 TSR2 GEMIN2 STAG1 RAP2B MAPK3 DCTPP1 MVD DRG2 UNC13C CFB MLH3 KRT6A DOCK10 ME3 LAMB3 SNX24 ALDH5A1 SYNE1 RBBP8 POLR3H SNX21 TSPAN13 ORC1 DSCC1 DBI ESCO2 ZRANB1 NDUFA11 CBX7 RPN2 IL36B PCK2 CDC26 AP4S1 SLC16A3 HOOK1 IL11RA RRM2B PIGK TNS4 ARHGAP11A MRPS14 GANAB KCNMB4 ATG12 SIRT3 RAB32 ALKBH8 ASPM SLC35D1 TNS1 NAA38 RTN2 ERG RUVBL2 ZSCAN29 ATP2A2 NUDT1 GDF11 HMMR TAGLN TRIB3 NGEF ARHGEF16 ZWILCH ANXA2 PER2 SRD5A1 LLGL1 IL15RA KHSRP ZNF19 NAV1 BLVRB ITGA1 AJUBA MAP3K2 ORC6 APOE NEK2 GOLGA4 ABCC1 KCNJ2 CENPH SPCS2 ATM SDC1 PRIM1 TELO2 HAUS3 CIT CD9 TMF1 SYNJ2 BCAM ERO1A DCLK1 SLC7A6 EEF2 ARHGEF26 EDNRB FOXP3 ALDH1L2 ECT2 MED30 ADAM8 HSP90B1 DUSP5 EEF2K SMC2 STAT3 RILPL1 HSPB2 DHX36 KCNH7 HKDC1 SYN1 TSPAN5 PIGA IL6ST SOD2 CNGB1 EEF1E1 GMPPB ANK2 NEURL1B SLC25A22 ZDHHC18 TGFBR1 HEY1 ID2 NKTR DPAGT1 CSRP2 PNP FKBP14 MMP13 YWHAH DNAJC21 DERL2 DENND1B STX17 CAMKK1 ADAM10 THG1L EML3 RBPJL WEE1 IL1A ADAT2 ISYNA1 SCPEP1 TP63 DGUOK LPCAT1 TNNI1 PALMD FADS1 TRPV3 POLE2 SENP7 CCDC77 TCEA1 PCBP3 MUC20 FKBP7 NTN4 DNAJC2 OS9 CHTF18 PUS10 ATP6V0A1 NXPH3 QPCTL PAFAH2 ABCB1 CEBPZ TRIM14 AKAP5 ITPR2 PRDX2 TNFRSF1B ATP13A1 ASNS GLRX LAMA3 STAG3 ICAM1 LPIN1 CISH DAGLB MRRF GCFC2 ADAM17 GSTM3 PLA2G2E TNFRSF21 ADAMTS12 TAF5 ARHGEF2 GNG12 SH3RF2 PNPO NAIP CASP7 HOXC6 DUOX1 RAD54L TNNT2 HCAR2 PLOD2 SH3BP2 TRIM3 KIFC1 LY6G6C JADE1 FANCC MTG2 TTF2 PGP SLC23A1 UTP14A FBXO17 PRDM16 STT3A NT5C3A SLCO3A1 CHRNB1 SURF4 ZBTB10 SYTL2 FIP1L1 MTSS2 OSGEPL1 TACSTD2 GK EPN3 SENP6 ABCA1 NDUFB9 COL14A1 FKBP2 DNAJB14 CMC2 CTLA4 CA12 GINS1 GCAT KLF4 SLC27A4 HUNK ERGIC2 NUCB1 TGFBR3 NFAT5 FANCI CENPE MMP28 BRWD3 CREB3L2 PCNA TCF7L2 PPARGC1A SQSTM1 BTBD3 SPSB1 IL1R1 FN3KRP HDAC5 ARSA ZFAND2A SMYD3 BRAP RGS7 TPI1 EIF3H IPO9 EZR ZCCHC8 ARHGAP5 MCM7 DENND4C SEC61A1 CCKBR MAT1A ABCD1 BMPR1A CAMK1D SLC48A1 TMC6 CD68 ZFYVE16 MAP4K2 RNF168 NDC80 KLF9 DGKH CCNB3 DDR1 MCM2 AP4B1 TNFSF15 PLCD3 TMPRSS4 ACP6 ZBP1 KNL1 PLPPR2 KPNA2 CADM1 ISG20 SOCS2 SLC26A2 ARHGAP42 STOM PLD2 ABCA12 CAP1 SEMA3C ABAT TTC3 MSH2 CDC73 PRMT9 CKMT1A TMED9 ARHGAP27 ENTPD3 NEDD8 B4GALNT3 TASOR CD40 CDC25C TPP1 NEURL2 GEMIN8 SLC9A7 RGS14 KCNJ10 LSM7 ATP13A3 NLN ARHGAP32 PSAP ISL2 ELL3 VPS13A B4GALT5 ID3 HAUS5 SNX33 SRSF7 GPAT3 E2F8 FASN ZFP1 CLK4 MTSS1 SYVN1 GTF2H5 GRHL3 AKAP9 KANSL2 CRYAB HR TFG ANXA1 ITGAX MELK ADGRF4 CHRNE FKBP1B COL4A3 LCN2 HYOU1 RAB7A EFNA3 MBNL1 MAN1A1 ADARB1 HAPLN3 TRPM7 RALGDS SPP1 BAG4 PSTPIP1 F2RL1 HES4 TPR SOX9 TUBB ADRB1 ATP6V1G2 EN1 TFDP1 MKNK2 POLD1 BNIP3 RIGI KIF26B GYPC EFNA1 IRAK2 HMGN3 CEP43 RAET1E PROCR BNIP3L KIF24 S100A9 PLK4 SELENBP1 HAUS8 SESN3 PABPC1 GDA PTGES CDT1 HDAC3 BCLAF1 RSF1 P2RX7 CTSV PRPF39 CEP350 NSD3 ABHD15 PSPH PIGZ IQSEC1 LOXL4 CDK5R1 PRKAA2 FBXL19 SNRPG PKN1 RIMKLB RNF13 BCL6 IQGAP3 CKB ZNF879 CENPI ADAM12 NXT2 LCP1 NAA16 SPAG5 BCAT1 NFKBIL1 ADGRL3 SNAPC5 ADAM9 PAQR3 CHI3L1 NCOA1 CPPED1 ZBTB41 DZIP3 AKNA ALPK1 HOXA7 KBTBD3 JADE2 FKBP4 NASP

Column: mmc2.xlsx-Sheet1-gene_name_1
Caption: Multimedia component 2
Genes (1896): GJB3 APIP GADD45G COG7 B4GALNT3 EDEM1 FSCN1 DENND4C SPAG5 BCL6 CAPN2 ATF6 PPP1R14A ENPP5 WEE1 CUL5 RCC1 ALKBH8 RAB25 DSG2 PRDM16 GCC2 NUF2 OGDH BTG1 ABAT MVP TRMT6 ZNF570 EXOSC4 FPGS TSKU KIF18A TNNI1 TXNDC5 ASB11 ZNF214 PHGDH GOLGB1 VAMP7 ESPL1 ATP5MF ZDHHC21 SDC1 SEC23A EZH2 DSG3 PSTPIP1 MLH3 PIK3C3 PRKRA DNAJC9 APC2 TRIM15 IMPA2 RPA3 MMD SKIL TFG ARL2 LTBP4 SLC1A4 CACNA2D1 IL15RA EIF3D DHX15 USP16 POLD3 ARHGAP25 DNAJC10 ADAM12 CRAT BCL11A DMTF1 MELTF GNS THRB CCND1 MIB2 NOP53 PAFAH2 TMF1 KLHL15 DSCC1 MCM8 SLC12A4 ATP13A3 IARS1 CSRP1 SPR MIF MPV17L BCAM CKMT1A CSNK1G1 PLPPR2 PHIP TBC1D2B ANTXR2 ZSCAN21 PPP1R13B TRMT10B GRIA3 KDM3A PJA1 ACACA MRRF SH3GLB2 IL36RN COPA APH1B GDA RAB19 SSH3 PISD RAB20 QPCTL CENPT EML3 SPTLC1 WDTC1 LOXL2 CCNB3 RBM27 DUSP6 SRD5A1 AREG CACNA1G ZSCAN16 CLIC3 GUCY1B1 MANF CREB3L2 SEMA6A ISL2 FZD3 ELOVL5 RPN2 DTL CCL20 MARCKSL1 SLC25A21 RAD54L BNIP3 SIGIRR PNP ZC3H12A MAD2L1 KIFC1 NUS1 HOOK1 CORO1B NET1 SLC26A7 NFKBIE CHMP4B PIK3C2A SOX6 ALDH5A1 MRPL9 GINS1 LAMB3 LRPPRC TNFAIP1 PPIH ATF3 PLA2G4A RFC3 SIK1 RAD51 ZNF114 ALDH3B1 NKTR ASNS RAPGEF6 CBX2 CDC23 JUP KAT2B IDH2 VPS13A ABR ARAP2 KPNA2 LONP1 HM13 TRMT10A NEIL3 UBR2 MCM7 ATP13A1 TNFAIP3 RBPJL IQSEC1 EML1 GGT6 RAN KLF9 CTNNA1 CIRBP YBX2 GALNT13 FABP3 FZD7 OVOL1 MYLK3 ITM2C DCTPP1 PPP1R16A ALCAM TARBP1 IKBKE KHSRP FLOT2 IRF1 TKT SQSTM1 YIF1A UBE2T ST3GAL6 INHBB RORA E2F7 FOXN2 ANGPTL4 DNM3 PLA2G12A PAFAH1B3 NTAQ1 CASP6 ARHGAP19 TMOD1 UCHL3 BOK ZBTB41 LCN2 NSRP1 KLHL5 RPS6KL1 LGMN SURF4 DDB2 KAT6B NFATC4 VLDLR SUPT3H RAPGEF3 CHRNB1 SSR1 ITGAX ADAM9 SGPL1 PIK3C2B CES2 TYRO3 GJB2 LIMK1 PDGFA PHF8 ZFP1 BAG5 DONSON HMGB2 S100A8 BHLHE40 EPCAM POLD1 RFX2 ISG20 ORC5 FGF1 NAA38 SLBP GPAT3 NTMT1 NDUFAF4 SLC35D1 KIF22 EHHADH TOPORS KIF2C LMNB1 RIPK2 ZWILCH NUP210 LMAN1 PROCR MAN2B1 ADAT2 KAT8 FBXO17 DDIT3 ACAT2 MED30 FN3KRP CTNNB1 UCHL1 AKNA SELENBP1 HERC3 PTTG1 RTN2 DUSP5 BBS7 EPB41L4B BDH1 FKBP1A SLC26A4 RNF26 SLC1A3 ALMS1 TNRC6C ARID4B CC2D2A ZCCHC7 ZKSCAN2 CBX4 DCP2 MTSS1 NKX3-1 FMO4 GSS RUNX1T1 RHBDD1 ZNF354C ARSA ALDH1L2 NFKBIL1 SLC41A2 ZMAT3 FEN1 NBN TUBG1 NECTIN4 STIM2 ITGAE ETFB SPCS2 SLU7 CHRNE CKAP2 CASP7 SPAG4 CSF2 ARL4A ZNF326 TUBB4B MED12 RNF122 BCAT1 UNC13C POLR3G PARP1 ABRAXAS1 RETSAT TNC PSAT1 TIMM10B WIPF1 TNFRSF21 BRIP1 TK1 ADRB1 PALMD GPR85 SUV39H2 RASSF7 PTK2 PASK UBE4A RBBP7 NEDD8 CPAP TNFRSF1B NRP2 ANKFY1 NDUFA11 SYVN1 CLCC1 CEP55 PSEN2 PDXK WDR44 TRAIP RAB7A ROBO3 PER3 SLC6A14 CRKL GMNN RND1 SNRPD2 ATF5 EPHA4 HYCC1 SLC38A1 POU2F1 STT3A STARD3 AP4S1 SLC48A1 MEF2A PLOD3 TELO2 P4HA1 EPC2 TBC1D10A HMGN3 MEIS2 EFNA3 FBXO5 GRK4 MCM4 MX1 PAPSS2 KIF14 ANXA2 AKAP9 BPGM ETV6 RTTN FOXN1 GEN1 PRDX2 CRLS1 IFNAR2 PCNA ARHGEF2 CFB IGFBP3 PMS1 POLR1E KRT6A DDOST ZNF311 PPP1R15A ABCB1 RB1 GAA CHEK2 ERGIC2 TBC1D2 FBXO45 STK3 BDP1 ATP2B4 FASTKD2 FKBP1B ARFGAP3 VASP CLK1 EIF3H POLR2B ZNF614 MARCO CLK4 COLGALT1 SLCO5A1 COL14A1 TPM4 PAQR3 KBTBD11 AUP1 ATP7A TSPAN2 IL1A ATP2A2 SLC27A4 KCTD5 SETD1B LAMC2 CEP350 TRIB3 PTK6 JADE1 FBXL19 SP6 SBK1 MKNK2 CENPI HELLS ADAT1 SLC25A24 MUC15 TPI1 PDE4DIP LY6G6C DERL2 SLC35B1 GEMIN7 MAP3K2 MALT1 SMAP1 LTN1 POLR2M TMEM63B TRIM14 CTSL TBC1D1 DPAGT1 DNAJB14 SPHK1 UNC5B ITM2B MYBL1 FNIP1 GTF2A1 SLC4A7 DNAI7 PRKACB PLTP LLGL1 CDK1 BTBD8 NDST1 CNGB1 RAP2B TRIM66 CAPN5 HDAC3 TSPAN5 MMP28 MYBL2 B4GAT1 SERPINE1 ETS2 SMAD5 ARHGAP11A THBS1 CCNB1 PDIA4 CLOCK ICAM1 CCDC15 GPNMB PGAP1 CDK5R1 NUP205 CCNE1 CDCA2 TMED5 CD19 HACD2 CENPL SLC8A2 BBS4 ARAP3 TAOK1 SH3RF1 HERPUD1 ACVR2A ARID2 SLC25A22 SOCS2 LRFN4 CARF IFT46 VPS16 UGGT1 SDK2 PSMC3IP PRKCE ADAMTS1 TTC3 EGFR RRM2B TP63 ACOX3 SCARB2 SYCE2 BCAT2 GFPT1 ADGRG6 TTC8 IL6ST SYNE1 TGFBR3 TACSTD2 STX17 SOS2 IPO9 HAX1 DERL3 FDPS RASSF3 ELL3 CHAF1A CBR4 TDP1 PIK3CA NCS1 DHX34 SPG7 POLR2F DDR1 HRH1 PGRMC2 KCNJ2 NAA16 MBNL1 MAFB ARHGEF26 PABPC1 APLN IVNS1ABP RFC2 SACK1D BMP2K KCNH7 LYAR MAP9 RAB30 TPR SIL1 PEG3 VRK1 ADARB1 ANKLE1 STAG3 IDH3A NEK2 ASPH NELFB NGEF CD101 IFT172 KRT18 TTLL1 KRT78 GCNT3 GATM NDUFB9 FAT1 RIMKLB LPIN1 CHST3 ZNF34 PRKCD BMPR1A FKBP11 F3 PTAR1 HMGN5 LSM7 NEK6 RXYLT1 SYNJ2 COL18A1 PCBP3 BGN RAB38 SLC3A2 EYA4 TPX2 TTK MCM3 CEP290 CKS2 STAT4 MANBA CD274 CBX7 POLR3C KIF11 CDKN1A PLK4 GRIK1 CAMK1D GTSE1 DERA NAALADL2 HDAC1 TPCN1 SLC7A11 DNAJC2 LIG1 INTS12 RPA2 ADGRL3 RAB32 DGKH CPPED1 MUC1 INHBA PRIM1 GANAB GDF15 ADGRA3 ATP6V1B1 TSHZ2 SNX33 MID1 USP33 ZDHHC17 SIRT3 OPA1 GK POLA2 BTBD6 LOX ZBTB11 STEAP4 MB EXOSC2 AGRN RPN1 SLC31A1 SSB ATP6V0E2 PDE6A RNF135 MAP7D1 GNG12 PBK RCAN3 SP4 SEMA3A PAK4 IL1R2 AGO3 PCYOX1L LSS CHAC1 STIL CEP43 DNAJC3 HOXB8 HOXA7 AR ADAMTS12 ZBTB10 DCLRE1B ITCH CEP164 PTGES DNAAF2 ESD AP1S3 ZFYVE16 UTP14A E2F1 LPAR6 HR CORO6 COASY HACL2 ST3GAL1 ARRB1 MASTL OTULIN CGN GNE COL4A3 ELOVL6 FOXM1 SNAPC5 CDKN2C BSCL2 NDRG1 LSM4 PIGS CKB RHBDL2 RDM1 MTMR4 ZDHHC18 ZNF23 LEF1 ARF4 PDXP EDN2 SPC25 RPS6KA3 EBF3 TNFSF9 CUL2 HASPIN EPN3 ZWINT MYO1G CWC22 B4GALT2 CEBPZ AUNIP P4HB ABCC4 CD79A NTRK1 IKBKB SLC38A2 RGS7 TNS1 SERPINE2 JMJD1C ENTPD6 LMTK2 KLHL8 TRMT13 HAUS5 UPK1B ANKRD1 KANSL2 TAF1D ID1 ANKRD13B DUSP14 PUS3 LGALS1 GPR161 RNPC3 NFAT5 IL20RB TNFRSF6B SCYL3 ASH1L MCM10 HES4 NXPH3 BUB1B IQGAP3 ID3 ARHGAP29 TTF2 STT3B OGA MELK CTNND1 PIM1 NGF ACTB ABCC3 SP1 WDHD1 SIPA1L3 DHX36 RILPL1 UNG GPAT4 HELB DDX11 CDC25C NCALD IL11RA NRIP1 CHI3L1 RAET1E ABLIM3 MSN DAGLB ENTPD3 APOBEC1 ZBTB5 CHL1 RRM2 PSMB10 LOXL4 IFT74 MEIS3 SLC12A6 SULT2B1 PSMD1 KRT40 HACL1 ITGB8 EMX2 CAT HOXC6 SOD2 BARD1 ASPM NCAPD3 MERTK NLRP3 DENND1B TMC6 USP5 MICAL3 LTBP2 SNX24 FOXP3 TCF7L2 MAP1A RIPK3 IQCB1 SCN1B ANKRD12 KLF10 DGKI SGCB MANEA SLC39A6 RBL1 SEC62 CHKA ECI2 PLA2G2E KIF15 RIF1 MTIF2 SIK3 TMED1 CDC6 ME3 ABCB9 FXR1 AKAP5 OSR1 ACADS DOCK1 LAMA3 FASN HAVCR2 POLK RACGAP1 CDK14 RIGI UBR3 ITGAV LIPT2 TMED10 BRPF3 LMNB2 ATP6V0A2 OSGEPL1 HDAC10 SWAP70 TCF7 B4GALT5 ERAP2 TOP2A THG1L ANO8 KIFC3 PKP1 SPRY4 BRCA1 SGMS2 CCNB2 IL20RA SMC2 SLC9A7 NOL12 RGS3 ABCA12 NDUFA1 MCM5 NEURL1B PPARGC1A WNK1 FADS1 TOMM34 NOC4L DOCK8 PRPF38B SYN1 ARHGAP42 RET MOGS TBC1D15 CLCN5 IMMP2L SPOCK2 TMPRSS4 HDGF ANXA13 BRAP SLC16A3 MTG2 CLDN8 WDR19 PELO EN1 POLD4 FKBP4 TAGLN FKBP7 MC3R GRHL3 BBS5 MKI67 GGPS1 INPP5E CENPF GUCY2C CEP85L PANX2 MIS18A HMGCS1 POLH TMSB4X PRKCG YWHAH SEC11C TNS4 ARHGAP5 TWIST2 ROCK2 PLOD2 GMPPB WARS1 NCSTN CALCRL MARVELD3 RABGAP1L SH3RF2 PRKDC ZNF19 PNPO NHERF1 KCNMB4 SLC25A23 THOC2 CEP128 TGFBR1 XIAP GNA11 PKN1 PARP10 FKBP14 ACSS2 COL6A2 IGSF8 PLA2G4E LRRC4 GEMIN8 MYO16 MAT1A NCAPG SH3BP2 F8 SMPD1 RHOB XPC CADM1 SLC35B3 MAN1A1 ADAM17 SOCS3 ERP44 GPD1L TIAM1 TLR3 HSPB2 CUBN GGCT CA12 CD38 HCAR2 MMP9 SESN3 CLDN23 ATM KLF4 ST6GALNAC4 PIGK KCNC4 POP1 NPNT GEMIN6 HSD17B4 BLM MLYCD MMP13 PRPF39 CFTR GINS3 ACP2 OFD1 CPM ARHGEF16 ASAH1 TNK2 STAT3 NDC80 HEY1 NUCB2 TSR2 IRS1 SEC61A1 SLC16A1 DPP3 PFKP SLC38A6 STON2 ICOSLG DZIP3 RAB11FIP3 ATP8B1 KANSL1 GPX2 RAD50 TRIM2 PSMD3 SCNN1A KCNJ10 PER2 TINF2 MLLT3 BLVRB ABHD15 MRGPRF ATP1B1 RAP1GAP2 PTGFRN PRSS12 CREBRF AACS MMAB NUDT9 PUS10 NSL1 CDKN2D UHRF1 SPSB1 CEBPA GNA15 EGLN3 BCR CD68 CLIP4 GPCPD1 SERPINB5 RCSD1 LMBRD1 PPEF1 CCKBR ERP29 MRPL3 BATF3 HIVEP2 TRIM16 HAPLN3 STAG1 TTC7A OIP5 EFNA1 SLC23A1 DMAC2L KLHL24 ATP6V1G2 MEX3D FAF2 NACC1 NT5C2 CCSAP BTD SENP7 RGS14 HDAC11 ARHGDIB GINS2 STK17A SNRPG ALPK1 KTN1 AQP5 BCO2 CENPN ITPKB DNAJC12 ERCC6L PLPP5 TMX3 DDX51 CLCN3 BTBD3 GYPC GNG2 MBTPS2 LIF SMAD9 POLE2 ARHGEF10 TJP1 SLC3A1 EEF2K VPS8 ACKR4 MDH1 FBXO21 ARHGAP30 NSD3 WDR4 ETV4 CNDP2 ANO1 PPP4R3B BCL3 ERF OS9 NQO2 RMI2 SLC30A7 GEMIN2 IKZF2 ANK1 ELK3 DLAT BCLAF1 RAB34 TNNT2 NDUFA2 SFN ZCCHC8 RAD1 U2SURP COL4A4 SLC7A6 SLC43A1 CYTH1 MSH2 MAP7D3 FUCA2 SDHAF2 RHCG ZBP1 IL36B ACOT7 PEX19 EIF6 FRK LMTK3 CENPO PPP1R12A KIF24 CCDC77 CMBL KLF6 FANCD2 MYSM1 NAV1 RNASEH2C PCM1 TPP1 CDC25A TUBB6 FUS CENPB ACKR3 VSNL1 DCLK1 RCAN1 WWTR1 ATP6V1F NUCB1 ZFAND2A CCNE2 ZNF879 LIN9 AP4B1 STAG2 CSRP2 PPIP5K2 NUP160 NASP NT5C3A PPP2R5B XDH CERK DRG2 ATG9B HUNK TMPRSS2 GALNT1 RNF128 SETD6 ASB7 PLA2G15 NXT2 DSG1 POLI ARHGAP32 NSUN2 SRF ARHGDIG KLC3 NDUFB3 PIK3AP1 SLC2A10 CMC2 KDELR2 CLCA2 MVD MCM2 HSPA6 CCNA2 BMP2 TST ENTPD2 TEAD2 WDR35 CENPH SETDB2 ABCC5 SLC26A11 PLIN2 EXO1 ATG12 TNFSF15 AURKB SMAD7 NUDT1 CAP1 CD9 HK2 MARF1 SORT1 CALR TXNRD1 HMMR BUB1 NANS TP53INP1 MAPK3 TPH2 HABP4 BCAR1 GSN KDM1B SLCO4A1 CIITA BORA CSGALNACT2 CRABP2 IL1RAP KCTD10 HGSNAT ERO1A IL18 NR4A3 NSMAF CTSV SLC17A9 KCNJ3 POLR2E HDAC5 HECTD3 NCAPH TOMM7 HAT1 PLXNB1 MAP3K8 PKD2 SENP6 GDF11 PRMT9 REV3L IGSF3 ATP9B MRPL51 DIAPH3 ARPC4 POMK FMR1 TRPM7 BORCS6 SLC26A2 POLE TACC3 FZD8 SPATA7 NAIP THBS2 U2AF1L4 EFR3B FYN SPP1 HSPB1 CD44 CENPP CHD1 KNTC1 PLCG2 ALG12 KRT80 CEP63 FZD1 S100A9 FANCM TAX1BP1 CDC26 AKAP1 STMN1 SELENOS ZRANB1 NDUFB1 SPTBN1 SRPRB ZNF667 DSN1 RAB3A DOCK10 GPSM1 KCMF1 AGPAT2 PTPN22 CD164 MTERF2 F2RL1 PPIL1 MYD88 TMED2 AFAP1 CDC25B ID2 IFT27 ENDOD1 SEMA3C HAUS3 SYTL1 MGAT5B YWHAG KDM8 SHC3 CENPE KCNC3 MAP3K13 PLA2R1 TMEM33 SLC12A8 UBB CAMKK1 MET GJB6 ATG14 CEP78 EDEM3 FGD6 BHLHA15 STOM TEKT2 AMD1 WASHC4 E2F8 RARB KLC2 POLR3H TMED9 DBF4 TIMELESS ALDH1A3 ORC1 TRIP13 DTYMK PDE6D TMEM63A TRDMT1 TARS3 PRKCSH IKZF5 KLHL36 SCMH1 RBM26 IRAK2 PSD4 TNKS ARHGEF6 RECQL4 SEMA6B SMURF2 SNX21 SEL1L TRIM36 ADGRF1 ALG11 SYNE2 SOX15 ADGRG2 IGF2R ZNF557 SETX RALGDS CKAP2L ANXA1 TARS1 AAAS BLOC1S2 ITPKA DENND3 LRFN3 FKBPL GALNT8 ABCD1 HIVEP3 GAS6 ST6GAL1 CD47 PROM1 PLS3 BDNF HSPA9 TUBB2A ESCO2 CSF1 KBTBD3 FANCI NSD2 PTGER4 BIRC5 XRCC2 BAG4 TRAM1 PMM2 SIKE1 ABTB2 RNF180 ACOT6 IL17D EZR DTNBP1 TMBIM6 SMYD3 SSR2 RBBP8 CANX PLCB3 PADI6 PLAU PSPH ACLY KLHL28 SCAMP1 PLCD3 KIF20A ESCO1 ADAM8 PMP22 DLGAP5 SEMA3G RTEL1 FGF13 ERLEC1 ALG9 FANCC TRAPPC3 DBP CGAS NTN4 SRP72 E2F2 HSP90B1 TM9SF2 MTSS2 LCP1 BRAF TGM2 VAV2 TCHH NCAPG2 RGS10 ACP6 NLN SLC16A2 CXCL8 EPS8 PANX1 LHX8 DDAH1 TUBA1C WNK2 INO80C CREB1 SUV39H1 DDX6 GNAI2 DLX3 SLC20A2 INCENP TASOR SOX9 DHCR24 RGL3 CAMKK2 GTF2H5 DGUOK PLD2 EFNA4 AKT3 AARS1 SGO1 GLUL HNRNPLL SERGEF ATP5MC3 OGT KIF3C PLK1 CENPK PRICKLE1 SLC33A1 SDK1 HS3ST1 CD40 TGM1 CHEK1 URI1 GRK6 PDE3B NFKBIZ TUT4 TMEM132D TP53I3 FABP5 ANK2 DNAJA1 HOMER1 LIPH TYW5 SAT1 AAR2 TRPV3 HAUS8 ACHE SVIL NEURL2 ING2 PRKAA2 GDPGP1 BNIP3L CHST15 ALOX12 LYNX1 PLEKHG5 GHITM EEF2 ALDH2 QPRT E2F3 ADAM10 CEP72 ORC6 SNX15 CDH11 TUBB MAP4K2 EWSR1 SH3KBP1 ATP6V0A1 ECHDC1 SLC25A13 TMEM102 AGA BMPR2 TOPBP1 ZSCAN29 TTBK2 E2F4 DBI CORO1A SHMT1 KCTD7 HECTD4 RHOBTB1 MAP3K1 UBA6 PRIM2 SPIRE2 FIP1L1 TFDP1 SCPEP1 PAXIP1 EXD2 SRSF7 PLCG1 TUT7 DUOX1 TSPAN13 COL15A1 CKS1B FKBP2 SYNPO LIMK2 FGD4 FTL FLRT3 DNAJB9 ECT2 NFXL1 NFE2L3 RSF1 SFRP1 MVB12B ANXA6 KIF7 CLDN1 HOXB9 RNF168 SLC43A2 PEX16 MAST3 JADE2 SLC1A5 PKP2 HACD1 PTPA EGR1 POLL CASK BACE1 NAMPT ERG AJUBA DLG2 NCAPH2 PALLD ABCC1 AURKA COG6 ABCB11 SDCCAG8 CCN2 TCEA1 DYNLL2 LAMB1 GLO1 TECPR1 TAF5 RNF13 GLRX SMG1 KCNJ15 ZNF177 CIT LPCAT1 PTBP2 TCF7L1 PDSS1 LARP6 MAP4K4 MSL2 THY1 NR2F6 OSCAR RPAP2 ISYNA1 ARHGAP12 SYTL5 GOLPH3L PSAP HYAL1 MRPS14 UBE2F CACYBP VRK3 CHTF18 SLCO3A1 EEA1 TNFSF13B KCNQ1 JAG1 RRM1 GOLGA4 NCOA1 PYCR1 SGSH XRN1 JPH2 IFT81 GCAT DHX40 SNX13 RAB39B FOXO1 THOP1 PDIA6 SLC6A9 LMNA YME1L1 HPSE IL1R1 POLR1B ZBTB33 SKP2 SGK1 PGP NIT1 SIAE RHOV AP1S1 TGIF1 MAGT1 PLEKHA8 KNL1 CFL2 CACNB4 SHROOM4 EEF1E1 DRC4 DNAJB11 CDC20 SEC22A NOTCH4 CNNM2 CD59 EDNRB NR1D2 RICTOR ITGA1 LRP5 EPB41L2 SYT11 FBXO30 SESN2 PIGZ ARHGAP27 KIF26B SYNC TRIB1 TXN CUL9 ARRB2 HECTD1 HSPA5 EARS2 CISH INPP5F CREBBP CLDN4 EIF2S3 SLC25A12 ASF1B CCNF SASS6 PLPP3 CTLA4 PTPN14 HERC6 DNAJC1 PCK2 BNIPL NFATC3 BRD2 MUC20 CDK2 TRIM3 TONSL CORO2A MAP3K7 HKDC1 MYCN RPS6KB2 PHF19 RLIM PIGA MCFD2 RRAS AIMP1 ABCA1 GPR160 CDC73 USP34 SYTL2 RASL11A LY6D SPC24 ADGRF4 CDCA8 WDR36 MTMR12 RECK ZNF181 TPCN2 DNA2 EFNA5 PPP2R2B CDT1 HSPD1 SLC50A1 NFKBIA JAG2 SMARCAD1 GCFC2 ERO1B TYMS PDIA3 SCARB1 GSTM3 CRYAB IMPDH1 LAMA5 FNBP1 GPR39 SLC30A1 BRWD3 HYOU1 DNAJC21 DNMT1 RUVBL2 PLXNB3 ARHGAP24 SLC7A5 CDC45 ARL6IP5 PKIA ITPR2 RFT1
